Paper: PMC5261565
Source: Rummagene, which extracts columns of genes from supplementary tables. Genes are given as human symbols even where the study used another organism, and not in the table's order.

Column: pcbi.1005311.s002.xlsx-Sheet1-top_gene_in_subfamily
Caption: We found strong enrichment of low CAR ranks at the subfamily level (Fig 4, **S1 Table**)  Results for comprehensive prediction of chromatin accessibility regulators.The table shows CAR ranks at subfamily level for each motif in the HOCOMOCO library. Subfamily identifiers correspond to the identifier used in TFClass. Additionally, the gene in the annotated subfamily with the highest gene wise CAR rank is given.(XLSX)  Click here for additional data file
Genes (147): GFI1, IRF1, ATF6, ARID3A, TAL2, GCM1, FOXM1, BMAL2, NFYA, FOXA1, SOX2, SOX17, KLF4, ATF3, NR2F2, PBX1, SRF, FOXO4, POU5F1, SPI1, MAFF, TEAD3, PURG, GLI2, HOXB7, RELB, ZBTB7A, NR4A3, SMAD4, SP2, PRDM16, XBP1, NKX3-1, ZBTB37, MEF2A, ZFX, ONECUT2, HMBOX1, EHF, HESX1, ZBTB26, NR5A2, HIVEP2, NKX2-2, CREB1, PPARG, TP63, MLXIPL, BATF, AIRE, TBX2, SREBF2, ZNF148, ZNF217, ZNF384, POU4F2, NR2E1, POU1F1, SRY, POU3F2, PRDM1, NR0B1, CDC5L, EGR2, FOXC2, ELF1, E2F6, HOXB1, SMAD3, HAND2, HOXA13, VDR, FLI1, THRB, ETV6, TFDP1, RUNX2, PROP1, DBP, ESR1, PATZ1, NFKB2, YY1, MYOG, NR2C2, MAFA, ZNF143, NFATC1, GATA6, ETV1, HNF4G, FOXP2, TFCP2L1, TFAP2C, FOXF2, TCF7, BCL6, HIF3A, NR3C1, SOX4, FOXQ1, TGIF2LY, CTCF, RXRG, NKX2-1, STAT5B, FOXJ3, NR1H3, BHLHE40, PRDM14, MYC, TLX2, RBPJ, CEBPD, FOSL1, SCRT2, EBF1, OTX2, TCF12, TBXT, PAX5, FOXI1, OLIG2, JUN, HIC2, ZNF350, MITF, SMARCC2, NR6A1, NR1D2, RFX8, ZNF521, HSF2, NFE2, PKNOX2, ZNF507, MEIS2, POU2F1, INSM2, TFAP4, PITX1, FOXD1, RORA, RARB, USF2, PLAGL2, SOX10
